Paper: PMC12858692
Gene lists read by software from the paper's tables and supplementary files (Rummagene). Names were converted to human gene symbols, whatever the organism studied; row order is not kept.

Column: 12672_2025_Article_4355.nxml-Table_4-Target_gene
Genes (8): BAG2 COA1 DST PRAMEF22 SCT SEC61B SLC30A5 SPINK13
